Paper: PMC5216701
Gene lists read by software from the paper's tables and supplementary files (Rummagene). Names were converted to human gene symbols, whatever the organism studied; row order is not kept.

Column: oncotarget-07-45005-s003.xlsx-Sheet1-Unnamed_1
Caption: differently expressed probes [172 genes, 100 up-regulated (83 genes) and 100 down-regulated (89 genes), **Supplementary Table S2**]
Genes (164): A2M, AASDHPPT, ADRA2A, AKAP10, AKAP6, ALDH4A1, AMER3, AMN1, ANK1, ANKRD26, ANXA1, ANXA2R, ANXA5, AP3B2, APOC2, ATN1, ATP5F1C, ATRNL1, BAG4, BEX4, CACYBP, CASP4, CASP5, CASP8, CAVIN1, CDHR1, CELSR3, CIBAR1, CIMAP1C, CLIC1, CTHRC1, DDX60L, DLG4, DMXL2, DNAJC12, DPEP1, DPYD, DYNC1LI1, EMILIN2, EMP3, ENTPD4, EVA1B, FAM216A, FAM228A, FAXC, FGF13, FKBP9, FSTL1, FUOM, GMCL1, GNB5, GOLGA8A, GPX8, GSDMD, GSTA3, H2AJ, HFE, HLA-A, HLA-DQB2, HOOK3, HTR2C, IDI1, IGF2, IGFBP2, ING5, ITSN1, KCNK10, KCNMB1, KHNYN, KLHL42, LATS2, LOXL1, LY6G5C, MAPK8, MARCHF11, MARCHF6, MARVELD1, MAST1, MCUB, MGST2, MPHOSPH8, MSI2, MSN, MTMR12, MYL12A, NECTIN3, NKRF, NOS1AP, NSD3, NUDCD1, OLFML3, PAK3, PDE2A, PDLIM1, PDPN, PFN2, PHLPP2, PLAT, PLCB4, PLEKHA4, PPIC, PPP3CB, PRKCE, PSIP1, R3HDM2, RAB32, RAB34, RAB9B, RABGEF1, REEP1, RHBDF1, RICTOR, RIMS2, RNF135, RRAGB, RRN3, RUFY2, S100A11, SCML1, SCN3B, SH3GL2, SIPA1, SLC15A3, SLC25A27, SLC2A10, SLC2A9, SLC43A3, SLC45A4, SNAP91, SOCS1, SOCS2, SPATA1, SPATA6, SS18L1, STAM, STAR, SUSD2, TAGLN2, TGFBR1, TIGAR, TIMP1, TMEM121B, TNFRSF12A, TOMM20, TREM2, TSPYL2, TTC19, TTC3, TUBA1C, UBE2K, UCP2, UTP23, VIM, WAC, WDR37, WHAMM, WWTR1, XPR1, YPEL4, ZBTB18, ZC3HAV1L, ZDHHC12, ZMYND11, ZNF25

Column: oncotarget-07-45005-s002.xlsx-Sheet1-Unnamed_1
Caption: genes encoding histone H3. We analyzed the enrichment score of genes encoding histone H3 (**Supplementary Table S1**)
Genes (18): CENPA, H3-3A, H3-3B, H3-4, H3-5, H3C1, H3C10, H3C11, H3C12, H3C13, H3C14, H3C15, H3C2, H3C3, H3C4, H3C6, H3C7, H3C8

Column: oncotarget-07-45005-s004.xlsx-Sheet1-Unnamed_1
Caption: samples. EMT related gene sets were obtained using the GSEA tool from MIT (www.broad.mit.edu/gsea, **Supplementary Table 4**)
Genes (71): ACKR3, ADA, ADSS1, ASNS, B2M, BCL3, CCK, CCL2, CD68, CDH15, CDH2, CFH, COL3A1, COL6A1, COL6A2, CSN3, CTSB, CTSZ, CXCL1, CXCL6, CYP1B1, DAB2, DCN, DDR2, FMO1, GALK1, GAS1, GBP4, HIF1A, HSPG2, HTRA1, IFIT1, IFIT3, IFITM3, IL11, INHBA, IRF7, ISG15, LAMB1, MMP12, MMP13, MMP2, MTHFD2, PCOLCE, PDGFRA, PDGFRB, PHGDH, PLA2G7, PMP22, PPIC, PROCR, PTGS1, PTHLH, PTPN22, RNASET2, RRAS, S100A8, SDC1, SDC2, SERPINH1, SLC3A2, SLPI, SNAI1, SPARC, SRM, STAT1, TNC, TNXB, UPP1, VIM, VLDLR

Column: oncotarget-07-45005-s004.xlsx-Sheet1-Unnamed_2
Caption: samples. EMT related gene sets were obtained using the GSEA tool from MIT (www.broad.mit.edu/gsea, **Supplementary Table 4**)
Genes (69): ACTA2, BRCA1, CCL2, CCL7, CCN2, CCT6A, CDH2, CENPA, CHEK1, CHRNB1, CLU, COL18A1, COL1A1, COL3A1, COL4A1, COL4A2, COL5A2, CSF1, CTSL, CYP1B1, DCK, EDN1, FBLN2, FN1, FURIN, GADD45B, GATA2, GLG1, HMGB1, IGFBP7, IL4R, INHBA, INHBB, IRGM, ITGB1, JUN, LY75, MAP4, MCM3, MKI67, MPDZ, NCAM1, NR2F1, OAT, ODC1, PAFAH1B1, PDGFA, PKP1, PLA2G4A, PLK4, PPIC, PROS1, RBBP6, RBL1, RPSA, S100A6, SERPINE1, SMAD1, SMARCD1, SNAI1, TEAD2, TGFB3, TIMP1, TIMP3, TNC, TOP1, TPP2, TRAF3, ZFX

Column: oncotarget-07-45005-s004.xlsx-Sheet1-Unnamed_3
Caption: samples. EMT related gene sets were obtained using the GSEA tool from MIT (www.broad.mit.edu/gsea, **Supplementary Table 4**)
Genes (64): ACTA2, ADAM12, AEBP1, ASPN, BGN, C1QTNF3, CDH11, COL10A1, COL11A1, COL1A1, COL1A2, COL3A1, COL5A1, COL5A2, COL6A2, COL6A3, COMP, COPZ2, CRISPLD2, CTSK, DCN, EDNRA, EPYC, FAP, FBN1, FN1, GLT8D2, GREM1, INHBA, ITGBL1, LGALS1, LOX, LOXL2, LRRC15, LUM, MFAP5, MMP11, MMP2, MXRA5, NID2, NOX4, NTM, NUAK1, OLFML2B, PCOLCE, PDGFRB, PLAU, POSTN, PRRX1, RAB31, RCN3, SERPINF1, SFRP4, SNAI2, SPARC, SPOCK1, SUGCT, SULF1, THBS2, THY1, TIMP3, TMEM158, TNFAIP6, VCAN
